Paper: PMC5295426
Gene lists read by software from the paper's tables and supplementary files (Rummagene). Names were converted to human gene symbols, whatever the organism studied; row order is not kept.

Column: oncotarget-07-58218.nxml--Gene
Caption: To evaluate the functional target of miR-744- **3**  Genes consistently suggested as potential targets of miR-744-3p and downregulated transcripts in LSCCAKT2EMP1ADH1BADH1CMS4A1CLDN10ATOH8PDCD4PTENSCN2BIGFBP5GPR64BOC
Genes (13): IGFBP5 ADGRG2 EMP1 PTEN AKT2 ADH1C PDCD4 ADH1B BOC SCN2B ATOH8 MS4A1 CLDN10
